Paper: PMC10066998
Source: Rummagene, which extracts columns of genes from supplementary tables. Genes are given as human symbols even where the study used another organism, and not in the table's order.

Column: 41598_2023_32472_MOESM11_ESM.xlsx-Results-TARGET
Caption: enrichment analysis, we chose the top 10 key protein targets in KEGG pathways (Fig. **5**)  Supplementary Table 5
Genes (20): MMP2, RAF1, MAPK1, MAPK3, PIK3CB, VEGFA, NR3C1, NOS2, AKT2, AKT1, TNF, HSP90AA1, AKR1B1, MTOR, HRAS, MMP1, PRKCA, PIK3CA, MAP2K1, AR

Column: 41598_2023_32472_MOESM7_ESM.xlsx-Sheet1-Target
Caption: 0. A total of 559 targets were included in the next step (Supplementary Table **1**)  Supplementary Table 1
Genes (559): CALCRL, BRD4, CCNE1, CTSA, SLC28A2, POLB, PLA2G7, NTSR1, LGALS4, STAT1, FUCA1, STAT3, PLA2G4B, MAPK13, EIF4H, CCNB3, NAMPT, FLT3, IL2, LGALS8, CDC25B, LDLR, TBXAS1, MC1R, HSD17B3, SIRT2, EDNRA, CAPN2, TUBB1, CA7, MMP1, CASP3, CTSD, CASP8, TNNI3, AKR1C1, AVPR2, NPC1L1, KIF11, RORA, CA14, LGALS1, P2RX3, MAP2K1, VCP, CA2, GPR35, CCND1, PARP1, FABP3, GABRA3, HDAC6, OPRM1, PDE9A, LIMK2, AKR1C3, MAP3K7, IL6ST, S1PR2, TNNT2, XDH, CA5A, PRKCG, CYP19A1, OGT, IDH1, MC4R, ICAM1, SELP, SIRT1, F11, YES1, HSPA5, CYP26A1, PTPN22, PLA2G1B, AR, POLA1, CA12, MAPK9, MTOR, CD38, SYK, TRPV4, SLC6A3, ITGA5, TREH, HLA-DRB3, ACHE, TNKS, GIPR, ADORA2A, FABP4, CMA1, NEU3, PFKFB3, DNTT, MME, HDAC4, NPY5R, CCR2, ADORA3, TYRO3, MPL, KDM4E, HSD11B1, SLC29A1, F2, HPSE, SSTR3, HTR2A, ELANE, ACE, DDR2, PIK3C3, SIGMAR1, PTPRC, HSP90AB1, NMUR2, ITGAL, P2RY12, PIM1, TACR1, DRD3, AMY2A, NR1H4, SMO, KCNK3, FGF1, SQLE, DYRK1A, BRD2, INSR, CLK2, PGC, NR1H3, LGALS7, CA9, NRAS, MLNR, PPM1B, ALOX5AP, MAPK3, PTGIS, FYN, FFAR1, IKBKB, ADRA2C, NOX4, SLC10A2, DRD2, LNPEP, DNM1, CHIA, CA13, HMGCR, P2RY4, CNR1, ITGB5, SLC6A4, QDPR, ITGB3, EPAS1, MMP2, PABPC1, TP53, MGLL, MC3R, AURKAIP1, GABRA5, FGF2, KDR, DPP4, FOLH1, OGA, TTK, METAP2, P2RY6, SERPINE1, PTPN2, MMP7, GRIA2, HDAC7, BRAF, PSENEN, TTL, HDAC2, SLC6A2, CYP3A4, PGR, STAT5B, ITGB7, LDHA, FGFR1, MMP3, CTSB, CREBBP, PTGER2, PRKCA, FAAH, ALOX5, ITGA4, EPHB4, ALK, HDAC1, HCRTR2, SLC10A1, PDGFRA, P2RY2, VHL, PRMT7, MMP12, PTGER1, MIF, CAPN1, RXRB, FKBP4, ABCB1, PDE1B, CFD, NMT1, ITGA2B, TNF, MMP10, CDK9, HPRT1, MAPK14, PTGS1, CASP6, NQO2, GRIN2A, PTGIR, TTR, PSEN2, COMT, GCGR, AKT1, NCOR1, ACACB, ADA, ECE1, RORC, GABRA1, CAMK2D, CA4, P2RX7, HK1, PYGB, FNTA, EDNRB, HDAC3, GRM2, PIK3CD, RPS6KA3, CCNB1, SLC37A4, OPRD1, INCENP, G6PD, HTR2C, CCNC, MAP3K14, GABRG2, CDK2, CASP2, CCNB2, VAV1, MAPK8, F7, THRA, SSTR4, MMP14, PPARD, AKR1C2, CA5B, HCAR2, F10, CLK4, ACKR3, CPT1B, BCL2, CYSLTR1, ITK, TDP1, FDFT1, NCSTN, NCOR2, PTPRA, SCN9A, DYRK1B, ROCK1, PTAFR, PLAU, ADAMTS5, NEU4, CYP26B1, SLC5A1, CDA, CDK4, KIT, CA3, PSEN1, PDE10A, GRB2, PYGL, IMPDH1, PTPRS, IGFBP3, PTPA, PPM1A, CCKBR, LGALS3, AURKB, GSK3B, MMP13, PRKCH, DRD4, HDAC10, APP, APH1B, PRKCE, GRIN1, FABP1, GGH, HK2, MET, JAK2, HEXA, APLNR, F2R, PTPN1, ABL1, EGLN1, SLC22A6, LIMK1, CTNNB1, TK1, ADK, F9, PTGDR, ROCK2, GCK, CHEK1, GYS1, PLG, LRRK2, ESR1, FABP5, PDE5A, EP300, HSD17B2, HRH1, EPHA2, PTGS2, TERT, TAS2R31, SRD5A2, HCRTR1, APH1A, BMP1, PIK3CG, MAPK11, TPMT, BACE1, REN, AURKA, FLT4, PDE3B, PRKCB, KCNA3, GZMB, PPARG, CPT1A, HSPA8, CTSL, LCK, GRIA1, LTA4H, AKR1B10, HDAC11, FKBP1A, GABRB3, CTRC, KLKB1, CNR2, CXCR2, TACR2, FUT7, ATP12A, CASP7, PREP, GSK3A, C5AR1, SSTR2, PTPN6, PAK1, CDC7, PCSK7, TNNC1, MTNR1A, SHBG, AKR1B1, GABRA2, NADK, ITGB2, AKT2, BCL2L1, PDE4B, YARS1, PDE4A, SORD, GAA, SRC, PNP, GBA1, MTNR1B, OXTR, IMPDH2, SLC28A3, TYR, DGAT1, PDE2A, NEU2, ALPL, PTPN7, PDE6D, CACNA1B, PRSS1, LTB4R, NTRK1, PTGER3, CHRM1, SOAT1, PDGFRB, IGF1R, MMP9, SLC6A1, PIK3CA, ADAM17, LPAR1, CCNE2, CASR, LDHB, ITGAV, HEXB, ALDH2, VDR, OPRL1, HRAS, PTGES, IARS1, CXCR3, SCN5A, HSD11B2, MC5R, FKBP5, NR1I2, MAPK1, GLP1R, RAF1, SLC5A11, PIK3CB, AMY1A, KMT5A, TYMS, HDAC8, CDK8, MDM4, CSF1R, PI4KB, ITGB1, MERTK, SERPINA6, SSTR1, F3, FNTB, MAP3K9, MMP8, MGMT, SLC5A2, EPHB3, AGTR2, BCHE, CCKAR, HSP90AA1, DUT, CES2, KCNA5, CCR1, JAK1, TNFRSF10A, CASP1, VEGFA, PDPK1, CYP2C19, JAK3, TOP1, FASN, MDM2, CA1, BTK, CYP51A1, CD81, PER2, AMPD3, NR3C2, F2RL1, PYGM, IDO1, AMPD2, THRB, PLA2G4A, PTGFR, SSTR5, LGALS9, FLT1, PLCG1, CLK1, AVPR1A, MCHR1, PTGER4, PDE3A, OPRK1, CCNT1, ESR2, ADRA2A, NOS2, PRKCD, CYP17A1, ADORA1, EGFR, AGTR1, ADORA2B, IRAK4, SCD, TK2, MAPK10, KCNH2, SRD5A1, BACE2, EPHX2, PTGDR2, PRKCZ, DRD1, CDC25A, CA6, CTSS, CDK1, PGGT1B, JUN, TNKS2, CHUK, PTPN11, PLA2G2A, NR3C1, PPARA, BRD3, PDE4D, PRKCQ

Column: 41598_2023_32472_MOESM7_ESM.xlsx-Sheet1-Unnamed_1
Caption: 0. A total of 559 targets were included in the next step (Supplementary Table **1**)  Supplementary Table 1
Genes (1063): CD79A, FREM2, DNMT3B, CYCS, MPO, CXCL8, CD59, NDE1, ADIPOQ, HLA-DQB1, MAPKAPK3, FPR1, SLC1A7, LTBP1, ENTPD1, NBN, APOC3, RARA, MYLK, CYP26A1, PCSK9, NLRP1, TRPC6, MYD88, RHOA, COL3A1, KRAS, WASF1, SMPD1, CNOT9, FGFR2, GLI1, AKT2, ABCA4, SLIT2, PIK3C2A, MVK, ADRB1, ANXA5, TMEM107, OTX2, MBP, SPP1, REEP6, NT5E, ZNF408, PRTN3, APOB, HDAC1, GRK2, CDC42, FGF13, ADAMTSL1, DCX, KARS1, CASR, KCNN3, BIRC5, AHSG, PARK7, PDE6H, MMP14, JUN, H3-4, PDE4D, NFKBIA, TP53BP1, SEMA3A, VEGFA, PON1, C5, PDE6G, CBS, GLUL, CCL5, TFRC, WRN, ALK, MYO6, TMEM270, EDNRB, KRT8, TGFB1, RBFOX3, MTOR, NFE2L2, ADAMTS4, TXN, SYP, HADHA, GSR, BAP1, CFAP410, MLX, FBLN2, RD3, U2AF1, TGFBR1, NR1H2, SH3PXD2B, MECP2, HSPB1, GATA4, AIMP1, KCNJ10, PTK2B, GUSB, IFNA1, GSTM1, VWF, TH, GAS6, NR1H3, H3-7, DNAJC30, AGER, F13A1, CCNDBP1, TGFB2, BAZ1B, ACTG1, MAP2, MMP7, SERPINF2, VEGFB, MMP10, PRKCA, RUNX2, SMAD3, ATRX, TBL2, COL8A1, NPPB, SUFU, GLI3, ELN, BMP2, RAB28, OPTC, APOE, PYCR1, F2, SMAD6, CDK6, TIMP2, CLDN4, ITGA4, HLA-DPB1, HMGCR, HPRT1, OPTN, CFH, NRP1, MT-ND1, MKI67, VPS37D, VKORC1, CASP9, CSF2, TSC2, PROX1, STING1, HFE, SOD1, IL2, LIPA, ACBD5, SMARCA4, SCARB1, ABCC1, RPS6KA3, SERPINA1, ROBO4, THY1, F2R, RLBP1, LIPC, THBS1, LEMD3, IGFBP3, MMACHC, MTRR, COL4A2, BCL2, TNFRSF11B, P2RY1, CNGB1, IDH2, ALDH18A1, STX1A, HRG, PIK3R1, CYP1B1, EGR1, PEX5, PLAU, ARHGEF18, GABRR1, FTO, F12, CDH1, TREX1, ICAM1, CLIC4, CACNA1A, BCL2L11, TFAM, TBX4, ABCB4, ELANE, TNC, KCNJ5, TGFA, HYLS1, SLC24A1, ASXL1, PDE5A, ANGPT2, CDKN1A, SHH, HLA-DRB1, PCYT1A, TNFRSF1B, EPHA3, MT-ND4, CYP2C19, PIK3CA, CD40, TIMP1, SYNGAP1, FGB, NFKB1, UBA1, RAX2, BDKRB1, SERPINC1, ACE2, FABP4, ATF4, ITGAV, SP1, PLA2G6, CXCL1, CLDN3, CLU, SAG, NTRK1, NES, RDH5, COL4A1, TFPI2, GUCA1A, CD14, ETS1, EIF4H, GRIA4, BAX, PDGFRB, HP, ADGRG1, OLR1, CD34, THBD, CASP1, MAPT, FLG, ERCC8, IGF1R, UCP2, IDH3A, MYH9, CHUK, KCNMA1, INSR, CYP2C9, CCL3, ADRB2, CHGA, FLT4, TRIM37, PPP2R3C, COL1A2, ITPR1, DPAGT1, NGF, CYP27A1, SETD2, IFT81, OFD1, FLCN, ENO2, CALB1, SLC19A2, MB, MT-CYB, MTR, CTSB, BEST2, GDNF, SOD2, CYGB, IL10, EP300, EDN1, GUCA2A, IDS, CLDN5, TYR, IL1RAPL2, COL5A2, SELP, RXRA, DNAI1, AGO2, LIPG, SERPINE1, APOA1, INS, ITGA2, SLC2A1, PDE6D, MYO3A, LTBP3, TGIF1, NTF3, PDGFA, DNAL1, CYP2D6, IL1R1, MED12, CAMK2G, ASAP1, SKIC2, ERN1, HSPA5, PLCG2, ECE1, ABCA1, PXDN, IMPG2, ITGA2B, GPR35, NEU1, PROCR, CCDC28B, RRH, NOTCH1, MT-CO3, TBX3, XYLT2, OAT, WT1, IFNA2, MSX2, ATP6V0A2, KRT7, FOXE3, RETN, PCNA, LYST, SESN2, BCL2L1, ABCB1, FGF10, AHSP, NOD2, CTNNB1, BRAF, STAT5A, RNASEH2C, KLKB1, PPIG, SMCHD1, CAPN5, PARP1, FZD4, EEF1A1, LIF, PITX2, IGF2, RPTOR, ADCY10, TJP1, CHI3L1, PRDX1, MYH11, C3, CD44, CPB2, ABCC8, EDN2, SSBP1, LRRC56, FGFR3, ZIC3, CXCR4, DHX30, PLA2G5, RASA1, RSPO2, HBB, ANGPT1, EPOR, PRKCE, BSG, GNAQ, BMP6, TTR, ADAMTS13, PROZ, KITLG, FSCN2, H2AC18, DCN, SKI, HYAL2, CREB1, MIF, VHL, RPE65, CCNA2, EDN3, NF2, F8, RET, ADM, SDHD, IL18, VIM, IL16, CNGA1, ERCC4, S100A9, SLC1A3, MTFMT, GATA6, JUP, PTH, APC, MEN1, GP1BA, AGTR1, TCHP, THPO, GGCX, FTH1, TMEM216, FASLG, CCL25, TGFB3, UGT1A1, GP1BB, RCBTB1, ALOX5, IGFBP7, NOS1, TGFBR2, ODC1, MAP2K1, MMP3, VIP, HSPA1A, RAI14, EIF2AK3, GPT, COCH, ENO1, INSL6, CYP4V2, CETP, LOX, FGF1, CYP11B1, LAMA5, LPL, FLI1, GTF2IRD1, NECTIN1, CP, SLC2A10, ADORA3, SIX6, SLC12A2, IL17A, BRCA1, ENPP1, REN, CCR5, SLC6A6, SEMA4D, MMP9, TNFSF10, GDF2, DYNC2LI1, GTF2IRD2, F9, PPARG, CDH5, ACTN4, GFAP, VEGFC, PIGA, ACO2, SMAD2, SLC24A2, BEST3, CXCL10, TPMT, ROS1, SDHB, LCAT, CCN2, IRS2, MSX1, TP53, SERPINB2, TERT, IRF1, ADAR, NRL, MMP1, HTR2A, MAPKAP1, TNF, FAS, RARB, KCNV2, ADAMTS1, HRAS, CCM2, RNASEH2A, BMP4, GATA3, MLXIPL, EFNB2, IL1A, XDH, PTGS1, TWIST1, MAPK10, CCL4, COL5A1, ALDH1A1, ADORA2A, POU6F2, CD320, PTGS2, EGF, FRAS1, SELL, CYSLTR2, COX8A, RAI1, PDE6A, UBC, PROM1, KDR, PRKCH, WFS1, SIRT1, PRPF8, CANT1, S100B, TLR4, CLIP2, SLC12A3, TIMP3, HOPX, CCL22, LGALS4, SMARCB1, RBP3, ITGAM, EDNRA, CCL8, ALB, IMPG1, SLC4A1, PITPNM1, LEP, GUCY1B1, PPARA, KAT6B, RGR, SOST, CHD7, PLA2G7, PPP1R12A, TRAF7, MYOD1, FOS, CFI, PRPH2, PRODH, VEGFD, CXCL11, SLC8A1, TYMP, EFEMP2, SCO2, NOTCH3, NOS2, APOC2, KDM4C, SLC17A5, MDM4, TEAD4, IFNG, LTBP2, AGXT, CDH2, CRX, CXCR2, ITGB2, WDR36, SLC19A1, HLA-A, PIEZO1, HSPD1, AQP4, BCL7B, GUCY2D, CTCF, SLC7A11, STAT1, CDH4, GJB2, CX3CL1, ACSL4, IFT27, ATP8B1, NUDT6, ITGA6, SFRP5, DES, CD68, CAV1, TET2, TAGLN, PROS1, HLA-B, ARL6, ABCC9, HMGA2, PRPF31, BCAM, STK11, GTF2I, F3, NR3C1, HEY1, INPP5E, PLA2G2A, KL, FBN2, MTHFR, C1QTNF5, LCN2, HSPG2, NR2E3, PITPNC1, F2RL1, SLC7A5, ITGB3, AKT3, NOS3, CYP1A1, KIAA1549, SHC1, SLC1A2, CDKN1B, DHDDS, BDNF, TJP2, GALK1, SRC, ACHE, TSC1, TENT5A, SH2B3, NAMPT, CSF1R, LAT2, MT-ND5, CRP, FOXC1, ACE, SST, ADAMTS18, LBR, CCR6, IL12B, GNAI1, NPC1, PAFAH1B1, MKKS, GNAT1, DKK1, RB1, COL11A1, VCAN, FKBP14, GSN, MAPK8, IL6, NR2F2, CXCL9, CYP3A4, CTSD, COL1A1, ALDH2, PLAUR, XYLT1, ISL1, PCNT, ITGA5, ERCC1, LPA, CCL21, COL18A1, DNMT1, GLI2, TNPO1, DNM1, PDZD7, CDKN3, LDLR, KEAP1, FLT1, ACTC1, ADA2, CD99, PRKAA1, JAK2, FBLN5, PTEN, RAC1, CYP2A6, PDGFRA, LOXL1, NDP, EGFR, HMOX1, PPARD, MAPK14, ATL1, CCL2, CALB2, ABL1, GNA11, PRKCB, EIF2AK4, BRCA2, PDGFB, PPARGC1A, CLASP1, MMUT, MICALL2, MAT2A, FN1, TNFRSF10A, GUCY1A1, SERPINF1, ERCC6, AKR1B1, ERCC3, PMM2, STX3, ITGB4, CYBB, APOH, PRL, ALDH1A2, MUS81, MBL2, CYP3A5, ATP6V1E1, PHLDA2, RDH11, CALR, LRP5, ADORA1, AKT1, NAGLU, SMAD4, PAX6, MAPK1, CCL13, CACNA2D4, CA4, GUCY2F, MET, BBS1, OCLN, CENPA, MDM2, FKBP6, SELE, AFP, AOC2, MUTYH, CASP8, F7, VDR, ATG7, STAT3, KNG1, TUB, GJA1, LMNA, COL6A1, NEK2, FGA, ATRIP, ELOVL4, CNOT3, AIFM1, VCAM1, PRPS1, POLR1C, PF4, GUCA1B, PIK3CG, TDRD9, GGT1, SLC34A1, TLR2, SAMHD1, PLEKHB1, IRAG1, CYBA, ENG, POMC, ENAM, CRAT, FGFR1, EPRS1, FIP1L1, FLNA, BCOR, DNM2, EFEMP1, SMAD9, ERCC5, AGT, APP, MT-ND6, PRKAR1A, HIF1A, PTGDS, POMGNT1, LGALS3, PROC, PTPN11, CFTR, MYOF, MPL, NTF4, GNAI3, ABCC6, TNFRSF1A, ACVRL1, GLA, KIT, DYNC2H1, ATM, HUWE1, DNAH8, AIF1, EZH2, SULT1A3, EPHB4, TKT, PIK3CB, ACTB, AOC3, RFC2, NPPC, MFRP, MGP, RIGI, FOXF1, SOX9, SOCS3, IL1B, CANX, PLCB4, SATB2, LTA, CRABP1, RPS6KB1, F5, OSM, PTPRC, CRYAA, NOTCH2, NF1, PGF, MYOC, CSF2RA, HTT, GNB3, PLXNA2, IL4, FGF2, MAPK3, PNP, FGF8, ARL3, F11, CUL3, IGF1, DNM1L, PLG, RBP1, KRT14, LGR5, CXCL12, IFIH1, RHO, RELA, INHBA, DNASE1L3, PECAM1, NPPA, NPY, PRKCD, SCN8A, ARR3, SDR16C5, SERPINA3, RBP4, ABHD11, VSX1, PTX3, ITGB8, CD46, RP1L1, ADCYAP1, HGF, NLRP3, PDE6B, DUSP29, CEP162, RP9, METTL27, CDK4, CNTF, ABCB11, APLNR, SOCS2, SPG7, BEST1, EPO, SERPIND1, HEY2, PLAT, LIMK1, HPSE, BEST4, PEPD, MT-CO2, ABCC2, TBX1, CALCA, COMT, DHRS4, BUD23, CD36, FBN1, PLEC, FAM111A, PAX2, GNAS, ADA, ERG, BGN, GNB1, GRIN2B, MME, RNASEH2B, JAG1, RYR1, AQP1, ELP4, DNAJC5, TEK, TRPS1, S1PR1, GAPDH, TBCE, S100A12, ITGB1, TSPAN12, MT-CO1, IL3, CCND1, CX3CR1, BCR, RS1, CA2, BMPR2, APLN, CAT, NCF1, GSTP1, PIWIL4, CNR1, IL1RN, WNT5A, MMRN1, TF, CST3, IRS1, HBEGF, ZNF385A, IKBKB, CCL7, MMP2, ITM2B, RAX, CCN1, PRKG1, CASP3, VTN, CD4, HMGB1, HSPA8, KRIT1, LRAT, RTN4, IL13, CD40LG, CRABP2, MAP1B, CSF3, AZU1, HTRA1, ACTA2, SMARCA2, AR, G6PD, PORCN, PLK4, ERBB2, CEP78, IVNS1ABP, CREBBP, NPM1, CEBPB, MYC, ESR1, AMPH, RAF1, RNF213, LEPR, CYP1A2, LAMA1, SPARC, F10, HSPA4, DNMT3A, HSP90AA1

Column: 41598_2023_32472_MOESM7_ESM.xlsx-Sheet1-Unnamed_2; 41598_2023_32472_MOESM9_ESM.xlsx-PPI-name
Caption: 0. A total of 559 targets were included in the next step (Supplementary Table **1**)  Supplementary Table 1
Genes (169): SERPINE1, MMP1, KIT, VHL, F2R, CNR1, PTGS1, PDGFRB, PRKCH, F2, F9, CSF1R, ALOX5, LGALS3, PTGS2, ITGB3, APP, MAP2K1, FABP4, EPHB4, EIF4H, SRC, ITGAV, KLKB1, MMP2, PTPN11, JUN, COMT, ELANE, CREBBP, VDR, TYR, LIMK1, CASP3, KDR, ESR1, ITGB2, TP53, CTNNB1, TNF, PRKCD, FLT4, PDE6D, NR1H3, PPARD, PLA2G7, CDK4, FLT1, CTSD, ACHE, RAF1, HMGCR, MMP3, ADORA3, EDNRB, PARP1, ICAM1, MIF, ABCB1, AKR1B1, ITGA2B, IL2, SIRT1, PRKCE, TNFRSF10A, F2RL1, ALDH2, DNM1, ECE1, BCL2, AR, MTOR, ITGA5, ABL1, TPMT, NOS2, MDM4, MAPK1, GPR35, CASR, APLNR, VEGFA, MDM2, HSP90AA1, NAMPT, FGF1, HSPA8, HTR2A, PLAU, INSR, EP300, PRKCB, MPL, ITGA4, CYP26A1, CYP3A4, PIK3CB, CXCR2, IKBKB, IGF1R, FGFR1, MAPK14, MET, HPRT1, PDGFRA, BRAF, MME, PLG, CYP2C19, EDNRA, LDLR, PIK3CA, MMP7, STAT1, NR3C1, G6PD, F10, PTPRC, PLA2G2A, EGFR, AKT2, CA2, CCND1, MAPK8, HPSE, XDH, PNP, HRAS, PRKCA, SELP, TERT, AKT1, TTR, STAT3, PDE5A, PIK3CG, ADORA2A, HSPA5, MAPK10, RPS6KA3, CASP8, ADA, PPARG, ITGB1, CASP1, NTRK1, PDE4D, ADORA1, CTSB, F7, HDAC1, ALK, F3, REN, MMP9, JAK2, MMP14, CA4, ACE, CHUK, IGFBP3, F11, LGALS4, MMP10, AGTR1, PPARA, BCL2L1, FGF2, MAPK3

Column: 41598_2023_32472_MOESM8_ESM.xlsx-DCDT-name
Caption: conducted based on GeneCards, DisGeNET, and OMIM databases. In GeneCards, RVO-related gene targets show **2**  Supplementary Table 2
Genes (170): ACE, VEGFA, ITGAV, PDE4D, PNP, PDE6D, CDK4, EP300, TYR, ALK, LGALS4, F9, HTR2A, HPRT1, PPARA, CXCR2, ELANE, MMP1, EPHB4, VHL, ABL1, RPS6KA3, HRAS, MAPK8, GPR35, FGFR1, LDLR, LGALS3, MMP9, PTGS1, ADORA3, ITGB1, CYP3A4, KLKB1, MDM4, XDH, NR3C1, MMP7, APLNR, PLA2G7, ITGA4, PRKCH, AKT2, MDM2, MET, TERT, NR1H3, MRPL58, NOS2, TNFRSF10A, INSR, PRKCA, MAPK3, ABCB1, ADORA1, MIF, MME, F3, MMP14, CYP2C19, EDNRB, HDAC1, ESR1, SELP, MAPK10, LIMK1, CTSB, PDE5A, ICAM1, DNM1, SERPINE1, CASP3, CREBBP, PLAU, AGTR1, IL2, IGF1R, CA4, TTR, STAT1, FABP4, ITGB3, F2RL1, REN, PRKCB, CCND1, MAP2K1, PLA2G2A, F7, MMP10, MTOR, PTGS2, HSPA5, CYP26A1, IGFBP3, CNR1, TNF, TP53, RAF1, CASP8, CASP1, F10, PIK3CA, F2, MAPK14, VDR, ITGA5, AKR1B1, BCL2L1, PTPRC, PDGFRA, CASR, FLT1, KDR, EGFR, PRKCE, PLG, ALOX5, EDNRA, MMP2, HSP90AA1, FGF1, PIK3CG, APP, MAPK1, ITGA2B, PRKCD, JAK2, FLT4, PIK3CB, HPSE, CTNNB1, F2R, CHUK, PARP1, ITGB2, ADORA2A, NAMPT, TPMT, PTPN11, PDGFRB, HSPA8, MMP3, F11, ADA, CSF1R, ALDH2, ECE1, CA2, NTRK1, BRAF, PPARG, PPARD, CTSD, G6PD, IKBKB, AR, FGF2, COMT, JUN, STAT3, KIT, SRC, ACHE, BCL2, AKT1, SIRT1, MPL, EIF4H, HMGCR
